Paper: PMC8519435
Gene lists read by software from the paper's tables and supplementary files (Rummagene). Names were converted to human gene symbols, whatever the organism studied; row order is not kept.

Column: ppat.1009991.s009.xlsx-Feuil1-S2_Table_RT-qPCR_primers
Caption: **S2 Table**  RT-qPCR primers.(XLSX)  Click here for additional data file
Genes (9): AVP CS DLD OGDH PDHA1 PDK4 PGAM1 SOD1 TPI1
